Paper: PMC12107993
Source: Rummagene, which extracts columns of genes from supplementary tables. Genes are given as human symbols even where the study used another organism, and not in the table's order.

Column: 12885_2025_14267_MOESM1_ESM.pdf-0-ATM
Genes (10): ATR BAP1 BARD1 BLM BRCA1 BRCA2 BRIP1 CDK12 CHEK1 CHEK2

Column: 12885_2025_14267_MOESM1_ESM.pdf-0-FANCA
Genes (10): FANCC FANCD2 FANCE FANCL FANCM GEN1 MRE11 NBN PALB2 PPP2R2A

Column: 12885_2025_14267_MOESM1_ESM.pdf-0-RAD51
Genes (10): RAD51B RAD51C RAD51D RAD52 RAD54L RPA1 SLX4 WRN XRCC2 XRCC3

Column: 12885_2025_14267_MOESM1_ESM.pdf-1-APC
Genes (25): ARID1B ARID2 ASXL1 ASXL2 AXIN1 B2M BBC3 BCL10 BMPR1A BTG1 CBFB CDH1 CDKN1A CDKN1B CDKN2A CDKN2B CEBPA CIC CREBBP CTCF CYLD DAXX DICER1 RB1 TP53

Column: 12885_2025_14267_MOESM1_ESM.pdf-1-DIS3
Genes (25): DNMT3A DNMT3B EP300 EPCAM EPHA3 ERCC2 ERCC3 ERCC4 ERCC5 ERRFI1 ETV6 FAS FAT1 FBXW7 FH FLCN FOXO1 FUBP1 GPS2 GRIN2A HLA-A HLA-B HLA-C HNF1A IFNGR1

Column: 12885_2025_14267_MOESM1_ESM.pdf-1-KEAP1
Genes (25): ARID1A KMT2A KMT2C KMT2D LATS1 LATS2 MAP2K4 MAP3K1 MAX MEN1 MGA MLH1 MSH2 MSH3 MSH6 MTAP MUTYH NCOR1 NF1 NF2 NFKBIA NPM1 NTHL1 PAX5 PBRM1

Column: 12885_2025_14267_MOESM1_ESM.pdf-1-PIK3R1
Genes (25): NKX3-1 PIK3R2 PMS2 POLD1 POLE PPP2R1A PPP6C PRDM1 PRKN PTCH1 PTEN PTPRD PTPRS PTPRT RAD21 RAD50 RASA1 RECQL4 RNF43 RUNX1 SDHA SDHAF2 SETD2 SH2B3 SHQ1

Column: 12885_2025_14267_MOESM1_ESM.pdf-1-SMAD2
Genes (25): ABRAXAS1 AXIN2 SDHC SMAD4 SMARCA4 SMARCB1 SOCS1 SOX17 SPOP STK11 SUFU TBX3 TCF3 TCF7L2 TET2 TGFBR1 TGFBR2 TMEM127 TNFAIP3 TNFRSF14 TOP1 TSC1 TSC2 VHL ZNRF3

Column: 12885_2025_14267_MOESM1_ESM.pdf-1-ARID5B
Genes (23): BCL2L11 CASP8 CBL CDC73 CDKN2C CUL3 EED EPHB1 ID3 INHA INPP4B MST1 MYOD1 PARP1 PHOX2B PIK3R3 PMS1 SDHB SDHD SMAD3 SPEN TENT5C TET1
